Gene lists read by software from the paper's tables and supplementary files (Rummagene). Names were converted to human gene symbols, whatever the organism studied; row order is not kept.

Genes (321): ENDOG, CFAP74, MRPS23, TUBA8, DRC10, INSM2, PHYHD1, NKX6-1, EPB41, RPUSD2, ORC2, TRPM3, RBCK1, NKX2-6, MDH1, TEX14, ANK1, HTR1A, ADRA1B, TRIP13, CNBD2, DRC9, CHAF1A, FANK1, POU5F2, ATL2, TSPAN3, GINS4, TUBA1C, VMA22, GSK3A, EGR3, AQP3, RAP1B, MTRFR, SDR9C7, POLR2C, ZBED4, CD151, SLC35A1, CETN2, TUBA4A, DYNLL2, GLUL, TIMM10, MRPS25, GRK5, AAR2, SCOC, JMJD6, PIP4P2, MOCS2, MC5R, TMEM26, KIF23, SDCBP, CAV3, PSD, MEPCE, GLIPR2, PPP1R3C, RNMT, HMCN1, FAIM, ADGRL3, LLPH, ODAD4, SNRPG, GRAP, PSMD2, PI16, DYNLRB2, PRKAG1, KCTD1, TBP, TOX3, CCDC12, KIFC3, LIPM, CALM3, GABRB2, HIVEP2, DHCR24, SAP30BP, GTF2A2, MATCAP1, HOXA3, PPP1CB, ZNF714, MRAS, TYR, BOK, TUBB4B, SLC6A5, BOLL, FAM50A, SP8, CALCR, CAV1, TRDMT1, LSM4, SF1, NMUR2, UNCX, TRAF3, HOXC12, CAPN5, LRWD1, USH1G, MRPL27, FAM78A, GIN1, ING3, DDX6, TCP1, APLP2, NPFFR2, WFIKKN2, TEKT2, CISD3, CCT4, GAPDH, TRMT112, YAF2, FOXA3, SEC14L4, GINS3, ODAD3, FLVCR1, POLK, ABCB1, EIF4G3, OTX1, CD53, RPS6KA5, BRI3, FOXA1, TEX47, HEMK2, GNRHR, SLC13A1, SALL4, TUBA3D, BARHL2, HTRA1, NKX1-1, UBA52, KCNB1, CXCR5, SAMHD1, SCNN1G, ZIC3, MEAF6, PPP1CA, RNF148, SCLY, SURF2, KMO, GPR19, DTD2, HES5, UTP15, DGCR6L, STARD10, CD22, TPGS2, SLC43A3, ADRA1A, NT5DC3, MGLL, TUBB2A, TMPRSS15, SSR4, SPDYA, INHBA, PLAC8, EFHC2, GPR50, TEX2, RTN3, ALX4, POLR2E, NPC1, HCN1, ARX, C8orf82, VAMP1, FLNC, DUT, PPCS, GNB4, HOXA7, ADTRP, NET1, SCRT1, TRAF6, POU4F3, TRAIP, SBNO1, GSPT1, GPI, SORD, GRIA2, FUT5, USP40, OVOL1, MACROH2A2, LSM8, CHRNA2, LITAF, STARD7, NUAK1, ASCL3, RASD1, BIRC7, KLHL10, WNT4, RAB6B, SF3B5, CCKBR, KRR1, GRID1, COX5A, SLC16A7, HOXA1, RPS10, CACNB3, ELOF1, HS3ST5, PXMP4, AMN1, NPSR1, KCNMB2, GPR139, ACTG1, SLC8A1, IRX1, CSNK1A1, ZNF333, ATP5MK, GAB1, SLC32A1, POLR2I, TUBB8, ABCC8, TNNI2, PRIM2, LGSN, BIRC3, SCYL2, TUBA1B, IFT20, UPP2, SCNN1B, UBE4B, KAT6B, HSP90AA1, DMRTC2, DNAJB7, TAAR6, GADD45GIP1, RBM48, NOG, SOD1, PPM1B, NAA30, SYT2, BEST1, GCM1, ZBTB41, LDB3, TAF1L, PKM, NUBP1, CLXN, CHMP5, CLNS1A, SLC17A6, TSFM, PPIE, COMMD7, ZNF142, MSH4, MGAT1, C1GALT1, WFDC8, CDC6, KCTD16, WDR27, CFAP20, TRAF4, CRHR2, GRM4, GLRA3, RSPH3, RAX, LRP2BP, TMEM234, RPIA, ACSBG2, RORA, FEZF2, CDK1, RRH, POLE2, CHRNA6, RDH13, CDC50A, STX5, INTS3, ACTBL2, SYTL5, C22orf39, FOXB1, EVX1, BLOC1S6, YY1, KIF2A, CENPE, RMDN1, GHSR
Column: 44318_2024_315_MOESM4_ESM.xlsx-GO_term_of_TE_down-symbol

Genes (155): LCA5, PCDH9, DYRK2, AASDH, GNAT3, FTH1, PPP1R3B, PCDH11X, FAIM, TMEM145, MFN2, ECT2L, LIN9, SLC7A11, RAB2A, RAB3C, PLAU, CYP2C19, MORN4, PRKACA, SVOP, C12orf56, NIM1K, HAO1, BEST3, TMEM237, ADAR, LMX1A, RHBDL2, TRAF2, LIMS1, SYTL5, SLC9B2, SLC38A9, DNALI1, NKX6-2, CPLX1, LRRC49, DRD3, GRM5, STYXL1, KCNN1, CSK, CCHCR1, MAP3K3, SLC17A7, GATM, DLX2, PLSCR1, DYNLL2, DNASE2B, CNOT6L, KCTD16, POLA2, PRSS33, PRKG2, DRD5, DRAP1, GPATCH11, CHRM3, SLC5A8, CYTH2, FBXO10, BBS9, KCNK18, AMN, LRIG2, COL6A3, MMAB, TRAF6, CYP2J2, RAB36, WFIKKN2, SERINC3, CNBD2, PRKAR2A, STUM, GTF3C5, CEP350, TRAF3, LMO1, RASEF, SYT7, TRPC4, POLR2F, KCNMB4, CCN2, RBPMS, IKZF5, FBN2, ACSS3, FOXC2, GCNT1, THADA, ANKRD44, STK17A, TRIM3, ABLIM2, POC1A, UBA52, MFN1, PLAC8, UBXN11, EFCAB11, DAB2IP, SLC16A12, PIK3CB, PANX2, TUBE1, FBXL5, ZNF226, DAGLA, TCTN1, MYCBPAP, NWD2, TSPAN11, MGLL, RPIA, DOCK1, ABCC8, GGACT, DNAAF9, CETN2, KLF12, SSTR2, ARRB1, TOP2B, WDR19, EMX1, MLH1, USP22, SNRPC, GPR139, ABCC1, DYNLT1, FANK1, SPATA1, NMUR2, FAM228B, KIRREL1, LIMA1, TEKT4, HCRTR2, GRTP1, CEP72, MEOX1, PDE6C, GHSR, DRC12, SLC6A5, NDUFS7, PI4K2B, CNFN, PLAC8L1, CFAP157
Column: 44318_2024_315_MOESM4_ESM.xlsx-GO_term_of_TE_up-blastp

Genes (25): MRPL27, CHAF1A, GINS3, CLNS1A, POLR2I, SNRPG, TIMM10, ZNF333, SF3B5, MTRFR, CDK1, MOCS2, NUBP1, KIF23, DUT, PRIM2, RPS10, CD151, LLPH, GADD45GIP1, COX5A, SURF2, TSFM, BOLL, GSPT1
Column: 44318_2024_315_MOESM4_ESM.xlsx-GO_term_of_TE_down_in_neoblasts-symbol

Genes (341): SPRTN, SUPT4H1, SCRT1, TRAF2, TTC29, NPFFR1, RASEF, ATAD3B, ADTRP, TUBA3E, KCTD1, MORN2, SULT1C3, EREG, CHD4, WDR27, THUMPD1, CCDC25, SLC16A12, RASGRP3, CFAP45, KCNB1, PRDM13, AKAP14, PPEF1, RCOR3, HRH2, SFR1, ANK1, LAMA1, LHX5, DDR2, TEX9, FLVCR1, SNRPC, CASP3, NMUR2, TOX3, TEKT4, GRN, SAT2, CHCHD7, SOD1, TSLIG3B, CDA, MPV17L2, GRM8, DRC10, PCID2, YIPF5, GRIK4, DHCR24, F8A1, TRIM3, ZMYM5, DNALI1, DYNLL2, CIMAP1A, GPR101, QTRT2, HSPA8, PCDH1, SRM, H3C15, SLC8A1, CFAP91, ARL6IP5, ABCC8, BMP7, ATP1B4, DIPK2A, RPS6KB1, ABCB6, DYNLT1, GINS4, SLC43A3, ADCY9, ERICH2, GPR50, B4GALT2, POLK, CALU, SNAP25, GCNA, PPP1CB, PHYHD1, TYW5, TUBA1C, FNBP4, GLI2, KIFC3, RIIAD1, CSNK1A1, DNAH5, TTLL10, ADRA1D, FOXC2, GHSR, CNBD2, NUCB1, GGACT, NUDT12, PLA2G2E, GLRA2, CDKL2, ATP13A3, INSM2, HERPUD1, ALDOC, TXLNA, DPM3, CHRNB3, RPS6KA5, DRD1, MGLL, HTRA4, GABRB3, ASIC4, ERH, CBFA2T2, NPRL2, ENTPD5, SYT2, NDUFAB1, SP9, GCNT1, EI24, GPX4, SPMIP10, PI16, SYT15, KIF5B, SYTL4, YWHAE, DRD3, CHRNA4, GRIN3A, GFI1, EPHA7, PPP1R2, DRD2, RWDD2B, RPF1, PHRF1, TMPRSS15, ABCA3, NME8, CDO1, GPANK1, TRAF3, CEBPZ, GLRA3, PPP4C, ZMPSTE24, KCNC1, CCKAR, DNAJA3, ZC2HC1A, LRIG3, ATP23, NPFFR2, CFAP90, WNT1, QRFPR, AOC1, GRIK1, TRAF6, PIK3CB, TRPA1, TUBA4A, SLC4A1AP, TXN, NUDCD2, ACSS3, MATCAP1, POU5F2, TUBE1, LRRC74B, ATL2, TMA16, STOM, STOML3, FAF2, NOTCH3, PLA2G15, SCNN1A, SVOPL, SAXO4, RSPH1, ASIC5, MOCS3, GALR2, TTC1, MRPL21, NOSIP, CHRNA7, VWDE, TUBB4B, PYGM, MRPL43, RIT1, CFAP299, FGD3, GABRB1, RANBP2, PRDX4, RPS25, MRAS, ADRA1A, CLXN, NPY2R, ACAD9, MEP1B, PRKAR2A, RASL12, GPN3, DYNC1H1, STX12, PGK1, MPPE1, ZNF7, CDK9, EEPD1, LIMS1, MSX1, ME1, MCTS1, FXN, MFN1, GPC5, NKX6-2, ACSBG2, TUBA8, RPS14, TUBB, ADRM1, SLC38A9, POU6F1, ATP6AP1, LRRC34, TCTN2, TEKT2, CYP2J2, TTPAL, MRPL47, CHRNA6, CIMAP2, MAN2B1, DISP3, SSTR2, SLC25A6, FBXL5, ACE, GRHPR, TSPAN3, ZMYM1, TXNL1, STRA6, LKAAEAR1, RAB18, TUBA3D, GAPDH, GPR139, FXR2, SLC35C1, GTF2E2, PRKCA, GNAO1, HCRTR2, WDR91, TSPAN11, ELOF1, SCNN1B, CTSL, SPO11, EPB41, MAP3K3, EIF3G, HMCN1, RASD1, C10orf53, SCNN1G, PPP1R12C, GLIPR1L1, HTR1A, SLC38A11, CHRNA3, MZT1, TRHR, DNAJB7, GPCPD1, NUDT16, RNF6, DNM3, TMEM138, PIGN, NUBPL, GLIPR2, TIMM10, PDZRN3, HERC3, MCUR1, DNAH10, OVOL2, CSTPP1, LDB3, CAV3, C1QTNF3, TIMM8B, PLD1, SCAI, CHRM3, TCF7, NCAM2, PIH1D2, CCDC169, HTR4, PTF1A, NDUFA2, SPTLC1, GRID1, P2RX4, PLPP4, EMX1, RCC1L, AKIRIN1, PCDHGA11, H2AC11, ADRA2B, ABCA5, FAM78A, ABCF3, SHANK3, TCTN1, NPY1R, PCDHGA12, PRDM8, GNAI3, SLC6A5, KIFC1, CNOT6L
Column: 44318_2024_315_MOESM5_ESM.xlsx-GO_term_of_TE_down-symbol

Genes (636): DAB2IP, CHRNA2, RAD9A, ORC5, TADA2B, SH3KBP1, TSTD1, TTC38, RAPH1, NMBR, MARS2, MFSD6, GRTP1, DYRK2, TRAIP, RMI1, CLIC1, HVCN1, MEPCE, SULT1A2, ENAH, VMA22, LHX1, IFI30, SLC39A1, SYT17, QTMAN, SLC13A1, RACGAP1, CMPK1, GSTM4, GHSR, YY1, NSRP1, ATP1A3, KCNQ1, TRPC5, RNF17, SOCS7, GABRB2, KCNB2, METTL25, DCLK1, MCM8, INHBA, IHH, LSM2, B3GLCT, GALR2, EMG1, LIPT2, RNASEH2A, KCNK18, IFT22, RAC1, PRSS12, DYNLT2B, TG, PIGU, SCAMP3, CTSS, MYCBPAP, PLEKHH2, PCDH11Y, TMEM231, KLC1, KDM4A, CCDC38, RRAD, SBNO1, PEX2, VCAN, ALG12, IPPK, SVOP, CRHR2, TRAF2, CD151, SMARCAL1, SUV39H2, TSNAXIP1, DYNLRB2, DRAP1, SCN4A, FAIM, RBM47, CFAP263, LRRC74B, ZMYM1, LIN54, RAD51B, PRIM1, SNAI1, TRPA1, TLCD5, LINGO2, KPTN, TBX2, NME5, MORN4, TUBA8, GRAP, C19orf44, PLSCR1, SAMD8, TMEM208, AHNAK, HOXB7, PPIP5K2, CHLSN, PSMC1, CPSF3, PIAS2, PCDH9, ADO, PSKH1, C15orf61, KIFC3, CSH1, NOG, ATXN3, ZCCHC9, DMRTC2, SLC10A2, DDHD1, AKAP14, SPATA6L, EFCAB7, MINDY4B, PCDH1, POLR2C, PPIL6, AGAP3, STRA6, OPN4, ATOH8, NOS1AP, VASH2, INSM2, TRIM13, DOK3, RNF170, VDAC2, COA6, POGLUT2, MLST8, LRIG2, CBY1, B4GALT1, TIGAR, THG1L, RBPMS, SCAI, CIMAP2, CPNE8, FOXC2, EIF1, ODAD2, AGPAT3, ZNF341, STOM, KXD1, RMDN1, BARHL2, TAGLN3, PIGG, NOLC1, ST18, CYP2R1, F2, MED11, DIRAS2, PLAC8, ZNF486, PAX6, LSM7, SLC25A28, TOPORS, NKX1-1, CUBN, ULK3, NTN1, CLPX, LRIG3, PRDM1, ATG10, COX5A, TNS3, PGLYRP3, PRKRIP1, PLS3, ZNF586, CSNK1A1, DRD3, SULT1C4, RRH, SLC10A3, PANK4, VAPA, FOXJ2, RANGRF, TRHR, TCAF2, CCNY, ADGRL3, CHRNA7, TUBGCP4, KCNB1, LRRCC1, RASSF1, HMCN1, MFN2, TRAF4, SYNE1, SPR, GRM3, MAPK14, DRGX, SLC13A5, MYT1L, SLC7A1, CSTF2, ABCC8, PIGQ, SYTL5, IQCK, NPY1R, TMED9, GPR19, HSPA5, KCTD16, FGD2, M1AP, CEP97, NPR2, IQCE, PLPP3, IRX6, UNCX, SFRP2, EAF2, TLX3, EVX1, SIM1, ABHD18, ZNF714, SLC25A38, DOCK1, METTL25B, GRIK5, FANK1, SDR9C7, SCNN1A, DNAH10, ADRA1B, SNAP25, KCND3, TRAF6, TKFC, TMEM170A, BOLA1, CABLES1, CFAP74, POLE2, BOK, GRIA1, SMAD3, PRPF8, WFIKKN2, EPB41, KCNC2, CAPSL, SCNN1B, UBE2A, KATNAL2, GRIN3A, ZNF474, HOXC12, HTR2B, RAB7A, TBC1D22B, POT1, RFT1, LRRC4C, FAM78B, LRRC27, TTC14, LGSN, SLC22A5, PRSS33, BRIP1, NYNRIN, ZMYND15, USP40, PPM1D, TMEM229B, KIDINS220, PCDH11X, ZNF142, GABBR2, TMEM116, TTLL4, CCDC102B, NTM, ECE1, POU4F3, PGAP4, SPATA1, GPHRB, TRPM2, VSX2, ANK2, CNGB1, CYGB, TAF12, ADCY9, UFD1, GABRA4, XIAP, MINDY1, CD22, RAD17, EEIG2, HCRTR2, TUBD1, NMUR2, PDE1C, MSRA, TRAF3, TPM3, VPS26B, SLC25A26, DIAPH1, ANGEL2, ZNF208, TLK2, CDC14A, SLC25A30, SLC43A3, OVOL1, PARPBP, ASNSD1, NRG2, MFHAS1, PLPP1, SEC24A, SYT12, PCYT1A, ASIC5, HELQ, GPR139, TPST1, FAT4, OVCA2, METTL3, SYK, INPP5E, VILL, CIB2, PPP1R12B, EPHA4, TAAR6, NR2E3, AXDND1, MMP2, OGG1, ODAD4, KCNH5, SLC4A11, PIGZ, DNAL4, SLC18A3, BANF1, GCNT1, KIRREL1, ENKD1, CLPTM1, FAM78A, CLPP, RPIA, SGF29, PRELID1, TXNDC9, RAP1B, CIP2A, ACKR4, NBN, ZFAND5, ARRB1, STX5, NWD2, EARS2, CEP70, ANKRD49, SLC16A12, RTEL1, CCDC39, PLK4, RAB6A, KIAA1586, ZMYND10, TMEM216, RAX2, TUBA3D, RNF41, GID8, IFT43, DRD1, RPGR, NPC1, NDUFS6, ESF1, PLEKHG6, CALM3, LRSAM1, NR2E1, ST14, P4HB, FNDC3B, POP1, ASCC2, SNX29, BTBD2, GRIA4, TUB, NTAQ1, AURKA, SCYL2, BEST1, SLC6A5, GLRA1, TBC1D19, CDK1, GRIK2, PROX1, POU3F4, NPFFR2, SYT15, CFAP157, MRPL46, LIMA1, NOC2L, NKX3-2, SSTR5, STK17A, TMEM63B, HEMK2, PNKD, SALL4, RGR, POLR2L, NT5DC3, NUP43, FBXL7, ANK3, HEY2, SHOX2, CFAP410, FAM221B, GPR4, FBXL2, KLC2, CHRM3, PCGF2, CHEK1, RXRG, PSMC3IP, VANGL1, PHOSPHO2, LIN9, BMP2, KMO, KIF12, DGKI, PHOSPHO1, ZCCHC4, USH1G, RAD54L, PHRF1, SLCO4A1, ANO4, TTLL10, PFKP, KCNMB2, PIGL, CNBD1, IQCB1, CCDC146, RAB36, ADGRL2, TCEANC2, NUP35, CAPN9, HCN1, HMGB1, EIF2S2, SPATA18, GSTCD, FOXD4, TMUB2, B4GALT4, DBH, NFX1, PRKAB1, PLXNB1, DLC1, WDR41, XRRA1, DDC, KIF2A, CDK20, SRRT, CHRNA3, LMF2, CACNA2D1, TSEN2, BLOC1S1, PPP1CB, GTF2A2, COG4, USP21, RPP25L, HTRA1, SLC25A37, ROGDI, TRMT5, GLMN, CNFN, ANKLE2, RABL2A, PPP1CC, TBPL1, DRC12, TRAPPC4, DYNLT1, NPSR1, HEXB, HTR1A, PANX2, SCNN1G, TMEM62, SMC3, BEST2, TASOR, INPP1, SLC8A1, NXF2, PARP16, PSMD1, HSD17B12, ANK1, YME1L1, SLC10A1, DNAI1, MED20, ADRA2A, DNAJB9, FUT6, MGLL, CCDC77, GSK3B, TMEM70, NCAM2, PDE2A, TRMT10C, RECQL, PDE7A, HASPIN, SLC18A2, DPH1, UBB, ONECUT1, BLZF1, BEST4, TBP, KCNH8, CDC6, IFT56, CCDC42, ZBTB41, NADK2, MMACHC, RDH13, PDXK, FBXO47, SLC75A1, BCHE, YBX3, ZDHHC8, TMEM196, WNT4, SMDT1, FERD3L, WDR4, PABPC4, DPH6, PLK1, SH3GL3, PDE8A, PIEZO2, PITX3, UQCC5, GLIS3, EFCAB11, SLC35F3, TMEM86A, CCNJ, PPP2CA, KCNMB4, HROB, CERK, KCND1, MTSS2, RGS17, BMAL2, MRPL53, WDR93, ECM2, IFT20, PARG, SLC38A9, P2RX4, DNAAF19, PGD, RNF6, SLC22A3, LRRC43, CCT3, SLC46A3, TDG, SYT7, ZFP28, HSP90AA1, NAT9, GCHFR, CAMK4
Column: 44318_2024_315_MOESM5_ESM.xlsx-GO_term_of_TE_up-symbol

Genes (23): RIIAD1, SVOPL, PCDH1, TTPAL, DYNLT1, DPM3, GFI1, LIMS1, NKX6-2, ATAD3B, ME1, CHRNA6, SYT2, MOCS3, TEKT2, PLPP4, RPS25, PRDX4, ACE, RSPH1, C10orf53, MORN2, NUCB1
Column: 44318_2024_315_MOESM5_ESM.xlsx-GO_term_of_TE_down_in_epidermis-symbol

Paper: PMC11649923
